Paper: PMC7118954
Source: Rummagene, which extracts columns of genes from supplementary tables. Genes are given as human symbols even where the study used another organism, and not in the table's order.

Column: 12859_2020_3412_MOESM11_ESM.xlsx-False_positive_sites-Unnamed_8
Caption: Additional file 11. Table S2. (Table S2)
Genes (29): AR, ARID1A, AXIN1, CARD11, CBL, CDH1, CFTR, DNMT1, FANCA, FBXW7, HRAS, IRF5, JAK1, JAK2, JAK3, KLF4, KMT2D, MED12, MYCN, NF2, NOTCH1, PPM1E, RET, STK11, TP53, TPMT, TSC1, TSC2, VHL

Column: 12859_2020_3412_MOESM14_ESM.xlsx-工作表2-Unnamed_8
Caption: Additional file 14. Table S5. (Table S5): Annotations for left sites in controls
Genes (15): BRCA1, BRCA2, EGFR, EPHA2, ERBB2, HAS3, JAK2, KEAP1, MET, NOTCH1, PDGFRA, PMS2, POLR1G, ROS1, TP53
